Paper: PMC4011987
Source: Rummagene, which extracts columns of genes from supplementary tables. Genes are given as human symbols even where the study used another organism, and not in the table's order.

Column: v1.xml-TABLE_1-Gene
Genes (11): CYBA, NOX4, NOX1, NOXO1, CYBB, NOX3, NOXA1, RAC1, DUOX1, DUOX2, GAPDH

Column: v1.xml-TABLE_2-Enzyme; v1.xml-TABLE_3-Enzyme_Alcohol; v1.xml-TABLE_4-Enzyme
Genes (10): DUOX1, CYBA, NOXO1, DUOX2, NOX3, NOX4, NOXA1, RAC1, CYBB, NOX1
